Paper: PMC8536712
Source: Rummagene, which extracts columns of genes from supplementary tables. Genes are given as human symbols even where the study used another organism, and not in the table's order.

Column: 41467_2021_26423_MOESM14_ESM.xlsx-Figure_6g-Figure_6g
Genes (5): ADSS2, ASNS, ASS1, CAD, GOT1
